Paper: PMC8413274
Gene lists read by software from the paper's tables and supplementary files (Rummagene). Names were converted to human gene symbols, whatever the organism studied; row order is not kept.

Column: 41598_2021_Article_93877.nxml--Unnamed_0
Caption: and multiple Cox regression analysis. The outcome data are shown in Tables 1 and **2**  Univariate and multivariate analysis analysis of overall survival in GBM patients. (TCGA database)HRGenderAgeRaceZIC1ZIC2ZIC3ZIC4ZIC5
Genes (6): HR ZIC1 ZIC2 ZIC3 ZIC4 ZIC5
